Paper: PMC7807687
Gene lists read by software from the paper's tables and supplementary files (Rummagene). Names were converted to human gene symbols, whatever the organism studied; row order is not kept.

Column: 42523_2020_41_MOESM8_ESM.docx-0-Genus
Caption: found that M10 was mainly conducted by 36 hub genes (Fig. 4b; Additional file **8**)  Additional file 8 Table S7. The expression of hub genes was enriched in the M10 module
Genes (31): RMND5B, FAM217B, RRBP1, PTGER4, ANGPT4, FGFRL1, LGMN, CTSA, P2RY14, RGS12, CIDEC, QPCTL, PDK1, TNFRSF21, PPIC, RAD51C, MYORG, CMAS, DAP, BTBD9, NCK2, MTCH1, WHRN, SET, ZDHHC5, MTERF2, BCAR1, RAP1GAP, CD68, B3GNT6, SRM
